Paper: PMC12121814 (part 1 of 2)
Source: Rummagene, which extracts columns of genes from supplementary tables. Genes are given as human symbols even where the study used another organism, and not in the table's order.

Column: pone.0324179.s010.xlsx-Sheet1-Unnamed_1
Genes (485): CHMP6, PRDX6, GSTP1, UGP2, GRHPR, PRDX5, TMX1, EPHB1, ITIH4, PSMA2, EPPK1, STXBP2, LCP1, PLXNB2, RARS1, FAT4, RAB10, ITGB1, SERPIND1, MINK1, SERPINA3, OXSR1, CDC42BPB, CCT3, SNX3, THBS1, SPAG9, NAPA, ANGPTL2, MASP1, PPL, STOML1, PKLR, SNX18, TG, PLD3, ARPC5L, ACTN1, H2AB2, ITGA1, PSMA3, DNAJC13, GANAB, PPP1R7, GPI, GNAI3, PSMA4, APOB, PTX3, ITIH2, IQGAP1, CDC42, TOLLIP, ANXA11, CHMP1B, LAP3, TGFBI, AP2M1, CUBN, EIF3H, PFKL, PLS1, ANXA5, MPZL1, ATP1B1, FAT1, VPS37B, ALDH3B1, SLC44A2, TUBB2A, ALDOA, TPP1, ADGRV1, ST13, ARPC5, C7, CAPG, RALA, DYNC1H1, GLG1, ALCAM, AFP, NRP2, ITGB5, CAPN1, SPP2, AKR1A1, PSMC6, MAN1A1, YWHAZ, FLOT2, GC, NCKAP1, SEC13, KIF11, SERPINF1, MELTF, JADE2, DIP2B, MFGE8, ATP2B2, MTHFD1, PGD, APRT, GAA, DDAH2, FCGBP, LAMA5, RAB8B, YWHAE, CAND1, TUBB8, ARPC4, CYSTM1, ACO1, CLIC4, ROR1, HRAS, CACNA2D1, CYFIP2, LGALS3, PEBP1, COL1A1, ATP6V0E2, ARL3, ACP1, DDB1, EEF2, ALB, PWWP3B, MAMDC2, EMILIN1, ACTR2, COL5A2, LAMB1, ALDH9A1, GNA11, FKBP4, C5, ITGB2, AHNAK, NPEPPS, KRAS, PKM, NONO, YWHAG, MOGS, ACLY, PSMA1, EHBP1, ITSN2, OTUB1, ITGAV, RPS18, RRAS2, MSN, DDAH1, RAC1, CC2D1A, NPM1, IGF2R, ITGA6, PSMB4, EPHB3, PSMB1, ARL8A, P3H1, CNDP2, RAP1B, ANXA7, RPL18A, ACTBL2, BGN, RHEB, NID1, FLNB, TMEM59, GNG5, MBL2, C8G, H2BC18, SFN, DNAJA1, PDCD10, TF, DNPEP, CLIC1, SLC16A1, CAPZA2, NIBAN2, TCP1, SMURF1, KIF3B, MYO1C, VTA1, GPX4, GNG12, VDAC1, ALDOC, EHD4, EPHA5, PSMD12, PLOD1, PDCD6, RACK1, IDH1, CEP250, CAPN2, MVP, PEF1, VAMP3, COL6A3, PPFIA2, COL6A2, TPI1, ARRDC1, NAA50, RAB5B, CNTLN, GDI2, DDX3X, EPB41L2, CRYAB, RAB21, RAB7A, NARS1, ADAM10, LAMTOR1, F5, YWHAQ, FGB, DDX19B, STXBP1, SLC25A3, TBC1D21, LDHB, VAMP7, ACTR1A, ILK, SLC29A1, RHOG, ACTR3, FLNA, ADH5, VPS36, SNX12, ATP5F1A, PAFAH1B1, C8A, FGA, S100A14, LAMC1, RAB35, C1QA, GOLGA7, ANXA6, GALK1, LMAN2, ANXA2, CKAP4, S100A10, PSMB3, EPHA2, PTGFRN, TKT, TTYH3, YWHAH, KRT79, RAB33B, PGM1, MYO1D, CPNE3, DDX5, UBA1, HNRNPL, S100A4, VASP, CLU, GNAQ, PPIL1, RAB2A, HSPB1, CHP1, HBE1, NID2, DNM2, COL12A1, SPTBN1, ANXA1, CDK5, H4C4, CPNE5, MYH14, MARCKS, MXRA8, KRT6B, COL15A1, GLIPR2, TUBA1A, VCL, FSTL1, DSC2, SLC22A11, PLOD3, PNP, PSMA5, C3, SLC3A2, PRXL2B, DSTN, C9, RPS11, EPHA3, NT5E, FCN2, GET3, HSPA8, GSN, TMEM63A, COL11A1, NRAS, NAGK, SH3BGRL3, PRKAR2A, CD5L, SOD1, VAMP8, C6, RAPGEFL1, VPS35, IST1, APOE, C1QC, SLC1A4, CSRP1, RENBP, HSPD1, ATP6V1B2, HP, ANXA4, NUTF2, PSMB5, FUCA1, EEF1A1, HSPA12A, RRAS, PSMB2, LAMP2, MAN2B2, FLOT1, ECE1, HTRA1, F10, DCTN2, AHCYL1, FN1, SERPINF2, TAX1BP3, ACSL4, LDHA, CRELD1, RAB22A, ITGA5, ARPC2, CCT6A, ANXA13, IQGAP2, ATP5F1B, IGSF8, LAMP1, ALDH1L1, BASP1, STK24, CAP1, PDCD6IP, PLBD2, RAB15, EPHB4, TUBB6, RHOA, PSMB6, RAN, PAFAH1B2, ADIPOQ, ATP6AP1, EHD2, TAGLN2, KRT18, RAB5C, ARHGDIB, GNAI2, ITGA3, VPS4A, ATP6V1D, CHMP4B, FETUB, TLN1, HSPG2, PARK7, PFN1, N4BP2L2, NOTCH3, RDX, EVPL, SCAMP3, ORM1, WDR1, COL3A1, ITIH3, SDCBP, COL2A1, VAT1, CCT5, PCBP1, FASN, FTH1, RAP2B, VPS28, ITM2C, HSPA2, PACSIN2, GNAI1, RAB13, RAB3D, GNB1, PXDN, F2, POSTN, RAB14, RPL28, FGG, CCT8, CHMP2A, VCP, PHGDH, SRI, ITGB7, ANXA3, CROCC, COL6A1, OLA1, VASN, PFN2, ABI1, PSAT1, CCT2, TSG101, FMNL3, RAB8A, NOTCH2, EEA1, AGT, PSMD8, M6PR, TTN, CLTC, ITM2B, EPHB2, ENG, MYH9, LOXL2, HSPA1B, APPL2, CARMIL1, MYOF, CSE1L, GLB1L3, MMP2, HSPA5, FIGNL1, VPS4B, GAPDH, ATIC, C4A, G6PD, CP, MYO1B, ATP6V0A1, PLAU, CAPZB, ARF1, HBB, S100A16, KPNB1, PPIB

Column: pone.0324179.s010.xlsx-Sheet1-Unnamed_2
Genes (478): F2, RAB33B, APOB, TSG101, C3, TAX1BP3, IQGAP1, CAPZB, CPNE3, SLC29A1, CHMP6, SPAG9, AP2M1, CARMIL1, PSMC6, PSMA1, C4A, VTA1, LMAN2, FUCA1, EPPK1, VPS28, MMP2, PNP, FTH1, COL2A1, KPNB1, MXRA8, S100A14, FETUB, SLC44A2, PAFAH1B2, CROCC, MARCKS, HSPA8, ITGB5, ADIPOQ, P3H1, ORM1, YWHAG, PEBP1, CEP250, FIGNL1, CAND1, KRT18, FAT4, PEF1, EPB41L2, COL11A1, ECE1, RPL28, FLNA, IQGAP2, ACLY, MAMDC2, ITM2C, RAB8B, YWHAZ, PSMB2, SRI, RAB35, DDAH1, VPS4B, TTYH3, VAMP3, DDB1, ATP5F1B, ANXA13, PAFAH1B1, SLC1A4, HSPB1, TMEM59, TTN, PSMA5, PLAU, ANXA6, ALDH9A1, MTHFD1, GALK1, ENG, KRAS, STK24, CUBN, RAB5C, ATP5F1A, UBA1, MSN, MYH9, RAB14, DSTN, ARPC5L, HSPA12A, TG, RPS11, CLIC1, COL5A2, BGN, LAMC1, CNTLN, ANXA1, TUBB2A, ALDOA, GDI2, FLOT1, FASN, DNPEP, RALA, VASN, ALDH3B1, RAB2A, PFKL, SERPINF1, TMEM63A, PXDN, C7, FSTL1, RRAS, MPZL1, TPI1, HNRNPL, PLOD3, VDAC1, STXBP1, NIBAN2, GRHPR, GLB1L3, LDHB, ANXA2, PTX3, CDK5, CAPN1, FCN2, NUTF2, C6, RAB7A, CSRP1, VCL, PDCD6, DDX5, LAMP1, WDR1, ANXA7, ARL3, ITGB7, RAB10, ACSL4, VAMP7, ARPC4, MAN2B2, RAB8A, BASP1, APPL2, ANXA3, TGFBI, AHNAK, ARF1, GSN, JADE2, AGT, MELTF, HBB, EVPL, NPEPPS, RAB3D, FGB, GNAI2, MASP1, HP, RHOA, CDC42, LAMB1, RHOG, GNAI3, ITGA6, FKBP4, S100A4, TUBA1A, NOTCH2, ITGA5, GPI, CDC42BPB, H4C4, GC, PPIB, HSPA2, NAGK, PFN2, MYO1C, OXSR1, CHMP4B, VPS35, CYSTM1, EEF2, VPS37B, PSMA3, MYO1B, RAB21, CNDP2, ATP6AP1, CAPG, PSMD8, PRDX6, GOLGA7, CLIC4, ACTR3, ABI1, EMILIN1, RPL18A, G6PD, TBC1D21, SLC25A3, VAMP8, M6PR, HRAS, FCGBP, EEF1A1, PRKAR2A, ALDOC, CHMP1B, FGG, OLA1, GSTP1, EPHA2, DDX3X, UGP2, PACSIN2, GNG12, DIP2B, ITGAV, C1QC, NCKAP1, ACO1, CRYAB, TUBB6, CSE1L, N4BP2L2, SFN, GLG1, CLTC, MINK1, PWWP3B, FN1, ST13, SEC13, TLN1, ITSN2, APRT, CPNE5, GAPDH, EEA1, EHBP1, RRAS2, SERPINF2, LOXL2, PGM1, VCP, AFP, NAPA, PKM, SDCBP, COL3A1, GNA11, ITGB1, RAPGEFL1, ITIH4, RPS18, GNB1, ITGB2, F10, NID2, EPHB1, NAA50, CCT3, ATP2B2, EPHB2, RAC1, SPP2, F5, ACTBL2, EPHB3, HSPG2, LDHA, FAT1, PSMA4, DNM2, NRP2, PSMD12, IDH1, ILK, ALB, HSPA1B, KIF3B, FLOT2, SOD1, CAPZA2, DNAJA1, SERPINA3, TMX1, CHMP2A, ALCAM, PSMB5, ADGRV1, SH3BGRL3, GPX4, MYOF, PCBP1, PFN1, MFGE8, ADH5, YWHAQ, DNAJC13, ATIC, YWHAH, COL6A2, ITM2B, ARHGDIB, ACP1, VAT1, CLU, C5, COL6A1, AHCYL1, FMNL3, PPIL1, ITIH3, ANGPTL2, ANXA4, CHP1, MYO1D, HTRA1, PLD3, PSMB6, PLS1, GLIPR2, DCTN2, PRDX5, MYH14, IGF2R, CP, POSTN, ARPC5, GNAI1, TPP1, COL1A1, LAMA5, H2BC18, ARL8A, APOE, IST1, GNG5, RHEB, FLNB, TOLLIP, DDX19B, SLC3A2, ANXA11, GANAB, ACTR2, ANXA5, PPFIA2, ACTR1A, ADAM10, EHD4, RAB13, PLBD2, TF, CYFIP2, MOGS, ACTN1, NT5E, NPM1, DYNC1H1, RAP1B, PSMB3, PKLR, AKR1A1, ITGA3, CAP1, CRELD1, EHD2, PTGFRN, LGALS3, PDCD6IP, COL12A1, LAMP2, SLC22A11, TCP1, RAB22A, ROR1, PSMB4, ARPC2, HSPD1, CC2D1A, PGD, THBS1, VPS36, EPHA5, PPL, RAB15, KRT79, STXBP2, PARK7, PSAT1, CCT8, ITGA1, KIF11, HSPA5, PLXNB2, SNX18, CKAP4, ITIH2, SCAMP3, S100A16, GAA, NOTCH3, PHGDH, LAP3, ATP6V0A1, PSMB1, CAPN2, ATP6V1D, CCT2, SLC16A1, S100A10, SPTBN1, FGA, MVP, ATP6V1B2, COL6A3, MAN1A1, RACK1, RAB5B, GNAQ, VPS4A, YWHAE, CCT5, RAN, CACNA2D1, EIF3H, PRXL2B, LAMTOR1, C8G, DSC2, CCT6A, ARRDC1, SNX12, NONO, EPHA3, GET3, TKT, PSMA2, COL15A1, VASP, KRT6B, NRAS, NID1, C1QA, PDCD10, SMURF1, TAGLN2, SERPIND1, C8A, C9, OTUB1, ATP1B1, HBE1, RAP2B, DDAH2, PPP1R7, PLOD1, CD5L, ALDH1L1, SNX3, RENBP, IGSF8, RDX, EPHB4, TUBB8

Column: pone.0324179.s010.xlsx-Sheet1-Unnamed_3
Genes (7): RARS1, MBL2, ATP6V0E2, H2AB2, LCP1, STOML1, NARS1

Column: pone.0324179.s010.xlsx-Sheet1-Unnamed_4
Genes (133): PKM, RDX, RRAS, GSN, FLNA, PDCD6IP, CLTC, YWHAH, ANXA2, MYH9, GAPDH, RAB3D, SRI, FCGBP, WDR1, YWHAQ, EHD2, GNB1, ANXA1, VCP, RAB35, ACTN1, CSE1L, TUBB8, RAB5B, H2BC18, HSPB1, DSC2, MVP, TMEM59, RPS11, TMEM63A, GNAI3, ITGA3, RAC1, STOML1, SFN, HSPA8, LAMC1, H4C4, SDCBP, H2AB2, ALDOA, IQGAP1, PKLR, GNAI1, GNAI2, COL6A1, RAP2B, CLIC4, RAB8A, IQGAP2, C9, ACTBL2, TUBA1A, FLNB, TTN, NIBAN2, BASP1, TMX1, ITGAV, RAN, RAB5C, HSPA5, ARF1, MSN, ACTR2, LAMP1, NT5E, FN1, YWHAE, CROCC, EEF2, HRAS, HSPA2, EEF1A1, TPI1, DDX19B, ANXA6, VAT1, CCT2, PPIL1, PHGDH, ITM2B, RAB10, PGD, MYO1D, RACK1, CHMP1B, YWHAZ, ITGB1, GDI2, MYOF, PEBP1, RRAS2, ITGA1, ANXA4, RPS18, MARCKS, CHMP2A, TLN1, PFN1, COL15A1, CYSTM1, APOE, EHBP1, RAB15, TAGLN2, YWHAG, GLIPR2, RAP1B, S100A4, GNAQ, RAB7A, GNG12, HSPG2, CLIC1, CAPZB, AHNAK, TUBB2A, RAPGEFL1, CAPG, MYO1C, RAB8B, KIF3B, ALCAM, EIF3H, HSPA1B, ANXA5, RAB13, RALA, COL6A3, RHOA

Column: pone.0324179.s010.xlsx-Sheet1-Unnamed_5
Genes (324): MYOF, C5, HBB, OLA1, MOGS, GNB1, PDCD6, CAP1, PLS1, SDCBP, VAMP3, ANGPTL2, YWHAE, CCT6A, CCT8, HSPA5, CRELD1, MSN, ATP5F1B, EHD2, MYO1B, CUBN, EVPL, CSRP1, NPM1, RRAS2, ALCAM, SPAG9, RAB35, CAND1, PGD, NT5E, NCKAP1, S100A16, TTN, RALA, AHNAK, FASN, GNAI2, RAB5C, LAMA5, IDH1, PSMB6, VPS35, RAB7A, RAB8B, CCT2, CSE1L, RARS1, EEF2, PPP1R7, CKAP4, ACSL4, P3H1, PSMA2, TCP1, WDR1, FIGNL1, PACSIN2, LAP3, ANXA6, EIF3H, GLG1, CHMP4B, GSN, DNAJC13, PKM, PRXL2B, RPS11, GANAB, ANXA4, LDHB, FN1, BASP1, TLN1, G6PD, ANXA2, VASP, ATP6AP1, PKLR, S100A4, PSMB5, PCBP1, DNM2, PSMA3, VTA1, VCL, PSMC6, MVP, DDX5, CAPN2, PSMA4, GET3, CEP250, GSTP1, HSPA2, TSG101, CYSTM1, ARL3, PSAT1, ANXA1, CAPG, GLIPR2, NARS1, RAN, PLOD1, GAPDH, ITGA1, CNTLN, H2BC18, LAMC1, ACTR3, ANXA7, ALDH3B1, S100A10, YWHAH, PEBP1, ITGA3, PSMD8, RAB22A, PSMB3, FTH1, MYO1C, VCP, CAPZB, CLTC, RAC1, DYNC1H1, PSMA1, PLOD3, THBS1, RAPGEFL1, SFN, HSPG2, YWHAZ, LAMP2, NAA50, DNAJA1, LAMTOR1, SNX18, ITGAV, PHGDH, PGM1, ITM2B, GNAI1, EEF1A1, TKT, DDX19B, SERPINF1, IQGAP1, MYH14, LMAN2, GNA11, SLC22A11, GAA, NAPA, ITSN2, CAPN1, ARF1, ITGB1, VPS4B, RPS18, ARPC4, UGP2, FAT1, APRT, GNAI3, ARPC5L, NID1, PSMB2, CAPZA2, PAFAH1B2, ACTR1A, CHMP6, RAB3D, CC2D1A, LCP1, MARCKS, RENBP, H2AB2, TAX1BP3, PSMA5, RACK1, C9, COL6A3, DDB1, ITM2C, STK24, ALDOA, TUBB6, NPEPPS, UBA1, OTUB1, PNP, PSMD12, AKR1A1, CDK5, PPIL1, FUCA1, ACTBL2, MYO1D, ARHGDIB, VPS36, FKBP4, MTHFD1, CDC42BPB, GDI2, SLC3A2, COL6A1, RAB14, PDCD6IP, PFKL, ARL8A, ACTR2, HSPA1B, EPPK1, TPP1, ACO1, CCT3, COL15A1, CLIC4, HRAS, AP2M1, APPL2, ANXA5, PRKAR2A, CNDP2, HSPA8, PRDX6, NUTF2, ADGRV1, TUBB8, CHMP2A, RAB8A, GALK1, SRI, DCTN2, CRYAB, CHP1, GPI, ACTN1, DDX3X, ALDOC, RAB10, FLNA, PWWP3B, CLIC1, STOML1, MYH9, IQGAP2, ADH5, H4C4, CCT5, CROCC, FLOT1, N4BP2L2, RRAS, RHOA, RAB21, ATP5F1A, CDC42, ANXA11, VAT1, YWHAG, ALDH9A1, LGALS3, SEC13, PPIB, RAB5B, MINK1, ST13, APOE, TMX1, RAP1B, LDHA, OXSR1, NIBAN2, DSTN, TUBB2A, TMEM59, FCN2, YWHAQ, GLB1L3, ALB, GNAQ, MAN2B2, JADE2, NAGK, HSPB1, GRHPR, ANXA3, ARPC2, NONO, RDX, HSPA12A, RAP2B, RAB13, HNRNPL, AHCYL1, MAN1A1, TUBA1A, PFN1, KPNB1, FLNB, TPI1, EHBP1, CP, TAGLN2, RAB15, ATP6V0E2, RAB33B, M6PR, ACP1, CYFIP2, ATIC, HSPD1, BGN, RHEB, PFN2, ATP6V1B2, DDAH2, ACLY, PRDX5, RAB2A

Column: pone.0324179.s010.xlsx-Sheet1-Unnamed_6
Genes (148): LAMC1, SNX18, VAMP3, THBS1, HSPG2, GLIPR2, RRAS, ANXA7, RAP1B, ACTN1, ACLY, PSMA2, VAT1, RAB7A, PSMB6, YWHAZ, M6PR, ACTR1A, ACTBL2, ANXA5, GNAI1, PSMA4, ALDOA, PSMA1, GNAI3, AHNAK, RPS18, FAT1, EEF1A1, ITM2B, ARL8A, VCP, EHBP1, RAB15, ANXA6, PDCD6IP, YWHAQ, EEF2, PHGDH, LDHA, NID1, RRAS2, CROCC, SDCBP, MINK1, MYH9, BASP1, PGD, GSN, NT5E, YWHAG, MYO1C, RAB8A, C5, TUBA1A, ACTR3, ARHGDIB, RAPGEFL1, PSMB5, STOML1, PSMA3, CCT6A, ITGA3, ANGPTL2, COL6A1, NPM1, CCT2, H2BC18, YWHAE, MVP, CAPN2, CLIC1, PKM, COL15A1, EHD2, H4C4, CLTC, RAC1, CCT5, HSPA8, FN1, LMAN2, MARCKS, COL6A3, RHEB, IDH1, GNAQ, ITGAV, CYSTM1, TLN1, RAP2B, PKLR, ALCAM, ALB, NIBAN2, C9, PFN1, HSPA5, RAB13, HBB, S100A16, VCL, RAB5C, ANXA11, RHOA, GNB1, YWHAH, AKR1A1, HSPA2, PPIL1, ARF1, S100A4, CSE1L, HSPB1, GNAI2, ANXA4, PEBP1, CYFIP2, PSMA5, FLOT2, MYOF, ATP6V1B2, GDI2, RAB5B, ANXA1, HSPA1B, MYO1D, RAB35, RAB10, GAPDH, H2AB2, UGP2, TCP1, GNG12, APOE, MSN, PSMB2, ANXA2, RAN, ATP6V1D, TUBB2A, FLNA, TMX1, CLIC4, LAMP1, ITGB1, RAB8B, PLS1

Column: pone.0324179.s010.xlsx-Sheet1-Unnamed_7
Genes (292): SRI, ALDH9A1, RAB5B, KIF3B, CAPN1, TPI1, NT5E, PRDX6, SOD1, ARPC2, DDB1, CPNE5, IQGAP2, CHMP4B, MSN, CHMP2A, ITGA1, MYH14, RDX, CHMP1B, ALDH1L1, ANXA3, CAPN2, RAB8A, FLOT1, RACK1, FLOT2, ARPC5, RAC1, SPTBN1, GLIPR2, KPNB1, GNAI3, DYNC1H1, PSMD12, PACSIN2, PPL, EHBP1, RPS11, CAPZA2, TMEM59, CEP250, CSE1L, HSPD1, MFGE8, BGN, ATP6V1D, PKM, GOLGA7, PLD3, FN1, RRAS2, PLS1, TBC1D21, PAFAH1B1, PKLR, CYFIP2, ANXA6, FTH1, ACTR1A, RENBP, MAN1A1, CNTLN, GNAI1, YWHAG, STOML1, BASP1, RAB15, CHMP2B, ATP5F1A, TOLLIP, SNX3, G6PD, LCP1, RAB14, HSPB1, EIF3H, S100A16, DDAH2, LDHA, SH3BGRL3, ACO1, ACLY, MYH9, CCT3, RAN, FCN2, ATP6AP1, HSPA5, OTUB1, PSMA1, PARK7, STXBP1, IST1, H2AB2, IQGAP1, ARHGDIB, PFKL, CCT2, ALCAM, ALDOA, ITGA3, VAMP3, RAB13, LGALS3, CNDP2, RALA, HSPA8, ALB, APRT, RAB8B, SDCBP, PFN1, HRAS, LAMA5, RAP1B, RRAS, PSMA4, PNP, LDHB, ANXA1, TSG101, S100A14, HBB, RAB35, ARL8A, SNX12, VCP, UGP2, ACTN1, ARF1, GNG12, EPPK1, LMAN2, TLN1, ANXA7, FLNA, PSMB6, VPS4B, CCT6A, GPI, TUBB6, GNAQ, CAPZB, PHGDH, YWHAE, CPNE3, COL15A1, HP, PDCD6IP, RHOG, ATP6V0A1, VPS35, GDI2, YWHAH, M6PR, S100A10, CAPG, RAB7A, FAT1, FLNB, GNA11, PSMB5, COL6A3, VTA1, PSMA3, ECE1, RAB2A, MXRA8, EHD4, EEF2, C5, STXBP2, RHOA, H4C4, HSPA1B, VAMP8, APOE, CDC42, ITGB1, CAND1, ARRDC1, TUBA1A, COL6A1, MYO1B, CC2D1A, MYOF, RHEB, RPS18, VAMP7, ACTR2, MARCKS, SERPINF1, CCT5, ANXA5, GSN, IDH1, DDAH1, ABI1, NPM1, NID1, ANXA13, FIGNL1, SMURF1, ANXA11, SLC3A2, GAPDH, LAMTOR1, TCP1, TTN, NIBAN2, NARS1, VPS28, PEBP1, TAX1BP3, PGD, ACTBL2, GNAI2, LAMC1, PSAT1, PSMA2, RAB10, GNB1, CLIC1, RAB33B, PPFIA2, AHNAK, ARPC4, HSPG2, TAGLN2, ANXA2, PSMA5, CCT8, RAP2B, MINK1, TUBB8, S100A4, YWHAZ, VAT1, SLC25A3, ATIC, PGM1, EEA1, JADE2, ITM2B, PSMC6, MYO1D, ACTR3, PSMD8, CYSTM1, GNG5, C9, MYO1C, TMX1, SFN, CUBN, FASN, NCKAP1, GPX4, RAB3D, AHCYL1, WDR1, PDCD10, EHD2, PEF1, ATP5F1B, RAB5C, H2BC18, DDX19B, CROCC, NUTF2, PPIB, ITGAV, CRYAB, CAP1, ANGPTL2, TUBB2A, PSMB2, PPIL1, HSPA2, VCL, CLIC4, DSTN, MVP, ST13, CLTC, RAPGEFL1, VDAC1, THBS1, ANXA4, NAPA, YWHAQ

Column: pone.0324179.s010.xlsx-Sheet1-Unnamed_8
Genes (141): SRI, CD5L, COL11A1, EPHB4, ITGA3, DIP2B, ENG, VPS4A, DNPEP, TTYH3, MMP2, SERPINA3, KRT18, FMNL3, ALCAM, FTH1, PSMA3, ITGB7, TG, C8G, FGA, HBE1, IGF2R, MELTF, C1QC, ORM1, NOTCH2, EPHA2, SLC3A2, F2, PSMB6, GC, C7, COL1A1, FGG, CARMIL1, FETUB, IGSF8, EPHA5, ILK, NRAS, FAT1, ITGA5, COL3A1, VPS37B, LAMA5, PLAU, SLC29A1, ADAM10, ITIH3, KRT6B, KIF11, C4A, EPHB2, ROR1, PTX3, HBB, MBL2, COL12A1, APOB, C6, PSMB1, LAMC1, AFP, NOTCH3, SCAMP3, PLXNB2, FGB, F10, MAMDC2, RAC1, RPL28, MASP1, SLC1A4, MPZL1, APOE, EPB41L2, ITIH2, C9, PSMB4, COL2A1, LAMB1, FIGNL1, ATP2B2, FAT4, ITM2B, VPS4B, ITIH4, LAMP2, TSG101, F5, FSTL1, FLOT1, ATP1B1, RPL18A, C3, CLU, VASN, TF, HTRA1, EMILIN1, SERPINF1, PSMA4, NID1, AGT, SPP2, KRAS, EPHB1, POSTN, C1QA, PXDN, HP, EPHA3, SERPIND1, COL6A2, LOXL2, SERPINF2, RHEB, COL5A2, C5, ITGB5, PSMB2, ITGB2, ITGA6, ADIPOQ, MXRA8, DNAJA1, SLC44A2, RRAS2, C8A, RRAS, PLBD2, EPHB3, NRP2, PTGFRN, CACNA2D1, TGFBI, NID2, KRT79, SLC16A1, CPNE3

Column: pone.0324179.s010.xlsx-Sheet1-Unnamed_9
Genes (10): GOT2, ACTN1, CLIC1, LDHAL6B, WARS1, DAD1, OAT, SLC25A3, RPN2, RPLP2

Column: pone.0324179.s010.xlsx-Sheet1-Unnamed_10
Genes (482): MSN, CDC42, COL2A1, CCT2, NPM1, CD5L, HSPA5, SERPIND1, CAPG, ARL3, TAX1BP3, C1QC, CHP1, ITIH4, SPAG9, MYOF, DDX5, PSMB5, RARS1, RPS11, ADH5, AHCYL1, ANXA3, MASP1, MVP, SPTBN1, FETUB, COL15A1, ACSL4, FLOT2, FTH1, ITGB7, CKAP4, FAT1, PPP1R7, ANXA6, FGB, VPS28, GALK1, C7, COL3A1, RAB10, STXBP2, AP2M1, PSMA4, EPHA5, ACTBL2, DDAH1, RPS18, ATP2B2, C3, LMAN2, ADAM10, KRT18, ALDOC, PSMD12, GLIPR2, NRAS, CCT3, FKBP4, IQGAP1, SLC25A3, PSMB2, POSTN, PAFAH1B1, MAN1A1, ALDH1L1, RRAS2, GSTP1, EPHB4, SEC13, PSMA1, OLA1, DCTN2, PAFAH1B2, ACTR3, GAPDH, CROCC, ITGAV, CCT8, ITGA3, ITGA6, THBS1, RAN, S100A14, MYO1C, C6, APPL2, CPNE5, CAP1, GNAI3, FIGNL1, H2BC18, MPZL1, LAMA5, APOE, AKR1A1, EIF3H, PLXNB2, ALDOA, ACTR2, NID2, TSG101, FLOT1, VCL, RAB5C, PSMB6, ATP6AP1, TGFBI, PSMD8, GLB1L3, ST13, EEA1, CC2D1A, CYSTM1, OXSR1, F2, PLAU, IST1, EHD2, ACTR1A, ATP5F1A, PTX3, PRDX6, MAN2B2, CHMP6, C5, ENG, RAB21, LGALS3, YWHAH, PLD3, PFN2, ABI1, HSPA8, MYH14, TPP1, COL11A1, STK24, COL6A3, CRELD1, AFP, CAPN1, C1QA, YWHAG, COL12A1, COL6A1, PKLR, DNAJC13, PWWP3B, PRXL2B, CEP250, P3H1, CPNE3, VASN, HRAS, YWHAQ, OTUB1, COL6A2, NCKAP1, PGD, FLNA, VPS35, NOTCH3, CHMP2B, HSPG2, PSMC6, TUBA1A, PARK7, SLC44A2, H4C4, PSMA3, FGA, TCP1, LOXL2, MYH9, ARF1, PLOD1, ATP1B1, MELTF, NOTCH2, PEF1, ANGPTL2, IDH1, CSRP1, CSE1L, ITGA5, ALDH9A1, ITSN2, PHGDH, PRDX5, IGF2R, PRKAR2A, DNAJA1, TG, HSPA12A, CDK5, ANXA5, PPL, ATP6V0E2, CARMIL1, KPNB1, VAT1, APRT, FASN, DDB1, PDCD6IP, ANXA2, PLBD2, GANAB, TF, PSAT1, MARCKS, LAMC1, ATP6V1B2, FLNB, DDX3X, CACNA2D1, AHNAK, CHMP2A, PGM1, VPS4B, RAB14, SMURF1, TBC1D21, KIF3B, IQGAP2, SLC3A2, PNP, ITIH2, HTRA1, AGT, LAMB1, EHBP1, ITGB2, ACP1, HSPB1, EVPL, ITGB1, TUBB2A, MTHFD1, N4BP2L2, RAB7A, PSMA2, LAMTOR1, EPHB1, SRI, GNG5, NARS1, GET3, S100A16, NAA50, PPIL1, EPB41L2, NIBAN2, YWHAZ, FN1, CCT5, DNPEP, GNAI1, EEF1A1, EPHB3, RAB2A, PLOD3, NID1, RHOA, CCT6A, DIP2B, GOLGA7, HSPA1B, EPHB2, ATP6V1D, RDX, GPX4, LCP1, NT5E, CHMP4B, ANXA7, HBE1, ALDH3B1, CNTLN, PSMB1, UBA1, MMP2, ALCAM, RAB3D, G6PD, NUTF2, ILK, RAB13, VAMP3, EEF2, CDC42BPB, ACO1, F10, YWHAE, RALA, CLIC1, SOD1, ARPC5, HSPA2, SPP2, EPHA2, CAPZB, HNRNPL, ITGA1, PKM, ARRDC1, ITGB5, RAB5B, EPHA3, GSN, COL1A1, CHMP1B, C8G, MFGE8, RAC1, PPIB, GC, NAPA, MBL2, FCN2, MOGS, BASP1, GNAI2, VCP, GNAQ, RENBP, ATP6V0A1, SDCBP, ARPC2, DYNC1H1, GRHPR, TTN, S100A4, CYFIP2, FUCA1, ITM2C, ANXA13, MXRA8, C9, CAPZA2, ATIC, DDAH2, LAMP2, HBB, ITIH3, SCAMP3, NRP2, CP, SFN, ECE1, SNX12, RAB15, APOB, ADIPOQ, ACTN1, CAPN2, SERPINF1, SLC29A1, TTYH3, ANXA4, RAB33B, PFKL, C4A, PSMB4, NAGK, ANXA11, VDAC1, SH3BGRL3, STOML1, RAB35, GNB1, GAA, COL5A2, PTGFRN, ARL8A, VAMP8, LDHA, FAT4, SLC1A4, TKT, TOLLIP, MYO1D, ACLY, KRAS, PCBP1, RACK1, LDHB, H2AB2, M6PR, ROR1, TMEM59, KRT79, SLC22A11, DSTN, CNDP2, VTA1, S100A10, PFN1, C8A, SLC16A1, PSMA5, CAND1, TPI1, CLTC, IGSF8, LAP3, GNG12, ADGRV1, VASP, RAB22A, GPI, BGN, NONO, ORM1, PACSIN2, MINK1, UGP2, KIF11, TUBB8, CRYAB, RPL18A, KRT6B, STXBP1, RAB8B, EMILIN1, PDCD10, ATP5F1B, HSPD1, CLIC4, RHOG, EHD4, JADE2, RHEB, EPPK1, CUBN, FSTL1, RAPGEFL1, ALB, F5, MAMDC2, ARHGDIB, DDX19B, PEBP1, SERPINA3, RAP2B, GLG1, RPL28, SNX18, VPS4A, PXDN, SNX3, SERPINF2, DNM2, TLN1, ARPC5L, PDCD6, TMX1, ITM2B, FGG, PPFIA2, VPS36, RAB8A, HP, RRAS, ARPC4, CLU, VPS37B, MYO1B, VAMP7, RAP1B, PSMB3, NPEPPS, FMNL3, TUBB6, PLS1, GDI2, TAGLN2, ANXA1, GNA11, WDR1
